Paper: PMC10312804 (part 1 of 2)
Source: Rummagene, which extracts columns of genes from supplementary tables. Genes are given as human symbols even where the study used another organism, and not in the table's order.

Column: media-2.xlsx-WT_T22-gene
Caption: Sequencing was analyzed as described for each sub-library 23. Screening data is available in **Supplemental Tables 2**
Genes (979): AAAS AAGAB AARS2 AASDHPPT ACACA ACAD11 ACAT2 ACSL4 ACSL6 ACTN1 ACTR1A ACTR2 ACTR5 ACTR8 ACVR2B ADAT2 ADAT3 ADGRL1 ADRM1 ADSL AGFG1 AGPS AGXT AHCY AIFM1 AKT1 AKT2 AKT3 ALAD ALDH1L2 ALDOC ALG13 ALKBH8 AMBRA1 AMIGO3 AMN AMPD2 ANK2 ANKRD52 ANXA6 AP1M1 APC ARF1 ARFGEF1 ARHGAP35 ARHGDIA ARHGEF2 ARIH2 ARL1 ARL2 ARL8A ARPC3 ARPC4-TTLL3 ARPC5 ARSA ASCC3 ASPDH ASS1 ATF2 ATF3 ATF4 ATF5 ATF6 ATG101 ATG14 ATP1B1 ATP2B1 ATP5F1A ATP5F1E ATP5ME ATP5MF ATP5MG ATP6V1B2 ATRX ATXN10 ATXN7L1 ATXN7L3 B3GALT2 B4GALT1 BAG3 BAG4 BAG6 BAX BBOX1 BCAS3 BCL11A BCS1L BECN1 BHMT2 BIN1 BLTP1 BMPR2 BMS1 BNC2 BORCS6 BRD2 BTAF1 C11orf52 C12orf75 C19orf73 C1GALT1C1 C5orf22 C9orf72 CA10 CACNA1A CACNA1C CACNG4 CADM2 CALB1 CAMKK2 CAMLG CAP1 CAPRIN1 CARS2 CARTPT CBLL1 CCN1 CCNC CCNH CCS CDC37 CDC7 CDC73 CDH10 CDH13 CDK5 CDK7 CDKN2A CELSR3 CEP120 CEP350 CETN3 CFAP119 CHD4 CHMP3 CHORDC1 CHP1 CHRNA5 CHST2 CHST8 CHTOP CLCC1 CLINT1 CLIP3 CLMP CLU CMAS CMIP CMTR1 CNN3 CNOT4 CNTFR COA7 COASY COG2 COG5 COG6 COG7 COG8 COMT COP1 COPS5 COQ6 COTL1 COX11 COX16 COX17 COX18 COX19 COX4I1 COX5A COX5B COX6B1 COX6C COX7B COX7C COXFA4 CPD CPOX CREB1 CREB3L4 CSE1L CSNK1D CSNK2A1 CSNK2B CTSD CUL5 CYB5B CYBRD1 CYCS CYP3A7-CYP3A51P DARS2 DCPS DCTN2 DCTN6 DDA1 DDRGK1 DDX1 DDX19A DDX19B DDX3X DERL1 DHPS DHX15 DHX30 DHX36 DHX9 DICER1 DIP2B DIS3 DLAT DMAC1 DMAC2L DNAJA3 DNAJB14 DNAJC2 DNMT1 DOP1A DOT1L DPF2 DPH5 DR1 DRAXIN DYRK1B EDC4 EEF2 EGFL8 EIF1 EIF2AK1 EIF2AK3 EIF2AK4 EIF3L EIF4B EIF4G1 EIF4H EIPR1 ELAVL2 ELN ELOVL6 ELP2 EMC2 EMC3 EMC4 ENC1 ERAL1 ERN1 ESPNL ETV1 EXOC5 FABP3 FADS1 FADS2 FAF2 FAHD2A FAM117B FAM161B FAM167A FAM216A FAM50A FAM53B FAM53C FAM76B FAR1 FAS FASN FBXL5 FBXO42 FDFT1 FDPS FECH FH FHAD1 FKBP1A FKBP4 FKBP5 FLAD1 FLCN FLT3 FNBP1L FOXO1 FOXO3 FRMD4B FSD1L FUS FUT5 FXN FYN FYRD1 G3BP1 G3BP2 GABARAP GADD45GIP1 GAPDH GCSH GET1 GET3 GFER GIGYF2 GIMAP1-GIMAP5 GLB1L2 GLCCI1 GLE1 GLMN GLRB GLS GLS2 GLUD1 GLUL GM2A GMCL1 GNB1L GNG12 GNG2 GPC2 GPM6A GPX4 GRIA1 GRIA2 GRIA3 GRIA4 GRID1 GRID2 GRIK1 GRIK2 GRIK3 GRIK4 GRIK5 GRIN1 GRIN2A GRIN2B GRIN2C GRIN2D GRIN3A GRIN3B GRIPAP1 GSK3A GSK3B GSR HAPSTR1 HBEGF HDAC2 HDAC3 HDAC8 HEATR5B HECTD3 HEXB HIKESHI HMBS HMGB1 HMGCR HNRNPA1 HNRNPA2B1 HRAS HS3ST4 HSBP1 HSD17B10 HSD17B4 HSP90AA1 HSP90AB1 HSPE1 HTR1B HUNK HUWE1 HYLS1 HYOU1 ID1 ID3 IDH3G IDI1 IER5 IL2RB ILRUN INO80C INPP5F INPP5K INSIG1 INTS10 INTS14 INTS15 IPO11 IPO13 IPO4 IPO5 IPO7 IPO8 IPO9 IRAK4 IRS1 IRS2 IRS4 IRX3 ISCU ISL1 JKAMP JUNB KCNAB1 KCNIP4 KCNK10 KCNK3 KCTD8 KDM1A KDM2A KEAP1 KIF1A KIF21A KIFBP KLHDC7A KMT2B KMT2E KPNA1 KPNA2 KPNA3 KPNA4 KPNA5 KPNA6 KPNB1 KRAS KTI12 KXD1 L2HGDH L3MBTL3 LAMTOR1 LAMTOR3 LAMTOR5 LARS2 LBR LEMD3 LENG1 LEPR LIPT2 LIX1L LMAN2L LMNB1 LPXN LRFN4 LRPPRC LRRC4 LRRC55 LSM12 LSS LY75-CD302 MAB21L1 MACROH2A2 MAD1L1 MAD2L1 MAGEL2 MAP1B MAP2 MAP2K1 MAP2K2 MAP2K7 MAP3K12 MAP3K7 MAP4K4 MAPK1 MAPK8IP1 MAPKAP1 MAPT MARCKS MARS2 MATCAP2 MAU2 MCAM MDN1 MEN1 METAP2 METTL14 METTL16 METTL26 METTL5 METTL6 MIA2 MIDN MLLT1 MLST8 MLYCD MMAB MPHOSPH8 MPI MRPL19 MRPL30 MRPL41 MRPL48 MRPS10 MRPS11 MRPS23 MRPS31 MRPS35 MRPS9 MSMO1 MTG2 MTMR3 MTMR6 MTMR9 MTOR MUTYH MVP MXD1 MYADM MYCBP2 MYH10 MYH14 MYH15 MYO1B NAA20 NAA25 NAALAD2 NADK NANS NAPB NARS2 NBAS NBEA NCOA6 NDUFA11 NDUFA5 NDUFA8 NDUFA9 NDUFB2 NDUFB3 NDUFB4 NDUFB6 NDUFB7 NDUFB8 NDUFB9 NDUFC1 NDUFC2 NDUFS2 NDUFS5 NDUFS8 NDUFV2 NEMP1 NEO1 NEURL1B NFS1 NFU1 NHLRC2 NIPBL NOPCHAP1 NPEPPS NPLOC4 NPR3 NR1H3 NR2C2AP NR4A1 NRBP1 NSD1 NSMCE3 NSUN4 NTRK2 NUDC NUDT16L1 NUDT5 NUP107 NUP133 NUP153 NUP155 NUP160 NUP188 NUP205 NUP210 NUP214 NUP35 NUP37 NUP42 NUP43 NUP50 NUP54 NUP88 NUP93 NUP98 NUTF2 NXF1 NXT1 NYAP1 OAZ3 OGA OIP5 OMA1 OPA1 OPRK1 OPTN OSBPL11 OSBPL9 OTUD6B OXA1L P4HB PABIR1 PABPC1 PACRGL PAF1 PAM PARM1 PARS2 PCGF3 PCID2 PCYT2 PDE10A PDHA1 PDHB PDHX PDPK1 PDS5B PEX7 PFDN1 PFDN2 PFKP PGAM2 PGD PGK1 PGM3 PHF14 PHF21A PHLDA1 PHLDA2 PHOSPHO2 PHOSPHO2-KLHL23 PHOX2B PI4KB PIGB PIGC PIGF PIGH PIGK PIGL PIGQ PIGS PIGT PIK3C3 PIK3R3 PIK3R4 PIM1 PIN1 PITPNB PLAA PLEKHA1 PLEKHA5 PLSCR3 PMVK PNO1 PNPT1 POC1B-GALNT4 POLG POLR3K POM121 POU4F1 POU5F1 PPARG PPCDC PPCS PPFIA3 PPP1CA PPP1CB PPP1R15A PPP1R15B PPP1R17 PPP1R2 PPP1R37 PPP1R8 PPP2R1A PPP2R2A PPP2R2B PPP2R5C PPP4R3A PPP6C PRAF2 PRDX5 PREB PRKAA1 PRKAA2 PRKAB1 PRKAB2 PRKAG1 PRKAG2 PRKAG3 PRKCZ PRKDC PROSER1 PRPS1 PSAP PSIP1 PSMG1 PSPC1 PSTK PTEN PTK2 PTMA PTPA PXN PYROXD1 QNG1 QSER1 RAB35 RAB3A RAB3GAP1 RAB4A RABGAP1 RABIF RAC1 RAE1 RAMAC RAN RANBP17 RANBP2 RANBP3 RANGAP1 RASGRF2 RASSF8 RBM14-RBM4 RBM15 RBM33 RCC1 RELCH RFK RFTN1 RGPD2 RGPD3 RGPD5 RGPD6 RGPD8 RHBDL3 RHEB RIPK2 RNASEK RNF11 RNF111 RNF121 RNF146 RNF183 RNF20 RNF41 RNF7 RNGTT RPAP3 RPE RPL10A RPL14 RPL18A RPL36A-HNRNPH2 RPRD2 RPS12 RPS15A RPS16 RPS6KA3 RPTOR RSRC2 RTL10 RTN4RL2 RTRAF RTTN SALL3 SATB1 SCAMP4 SCG2 SDHAF4 SDHC SEC13 SEC62 SEC63 SEH1L SEL1L SEMA3D SENP2 SEPHS2 SEPSECS SERBP1 SERF2 SERPINH1 SET SETDB1 SETMAR SGF29 SGK1 SHMT1 SIAE SINHCAF SLC16A1 SLC16A4 SLC17A6 SLC17A7 SLC17A8 SLC1A1 SLC1A2 SLC1A3 SLC1A6 SLC1A7 SLC22A15 SLC30A1 SLC35A1 SLC35A5 SLC3A2 SLC5A7 SLC66A1 SLC7A11 SLMAP SMAP1 SMC1A SMG8 SMG9 SNAP25 SNRK SNUPN SNX15 SOCS4 SORBS1 SOX11 SOX4 SPAG7 SPEN SPIDR SPOUT1 SPSB3 SPTLC2 SREBF2 SRP9 SRR SSC4D SSR1 SSR3 SSR4 ST3GAL3 ST8SIA2 STC1 STIMATE-MUSTN1 STK11 STUB1 STX7 STXBP4 SUCLG2 SUMO1 SUPT20H SUSD3 SYNRG SYT10 SYT11 SYT2 SYT6 TAC1 TADA1 TAF11 TAMM41 TANC2 TAOK1 TARDBP TARS2 TASP1 TBC1D23 TBC1D31 TBCD TCEAL5 TELO2 TET2 TET3 TFAM TFG TFRC THG1L TIA1 TIAL1 TIMM44 TKT TLK2 TLN2 TMA16 TMCO6 TMEM126B TMEM158 TMEM167A TMEM201 TMEM209 TMSB15A TMTC1 TMX2 TNFRSF12A TNKS TNPO1 TNPO3 TOMM22 TOP1 TP53INP2 TPD52 TPD52L2 TPR TRAPPC1 TRAPPC12 TRIM49C TRIP12 TRMT112 TSC1 TSC2 TSEN15 TSLIG2 TSPO TTBK1 TTBK2 TTC1 TTC14 TTC22 TTC3 TTC4 TTC7B TTI2 TXN TXNDC15 UAP1 UBA1 UBA5 UBA6 UBAP2L UBE2A UBE2K UBE2L3 UBE2Q1 UBE3C UBE4B UBLCP1 UBR4 UBXN7 UFC1 UFL1 UFM1 UNC50 UQCRB UQCRC1 UQCRFS1 UQCRQ URB1 URM1 USP10 USP16 USP22 USP8 UTS2 VANGL2 VHL VPS13B VPS13D VPS16 VPS29 VPS41 VPS54 VWC2 WARS1 WARS2 WDHD1 WDR1 WDR11 WDR13 WDR26 WDR45 WDR47 WDR7 WDR73 WIPI2 WNK1 WNK3 XPO1 XPO6 XPO7 XPOT XRCC4 XRCC5 XRN2 YIPF5 YJEFN3 YKT6 ZC3H13 ZC3H15 ZC4H2 ZFAND3 ZFTA ZIC2 ZNF146 ZNF703 ZNF827 ZNF883 ZPR1 ZWINT ZYX

Column: media-2.xlsx-WT_TotalTau_DAKO-gene; media-2.xlsx-V337M_TotalTau_DAKO-gene; media-2.xlsx-V337M_TOC1-gene; media-2.xlsx-V337M_T22-gene
Caption: Sequencing was analyzed as described for each sub-library 23. Screening data is available in **Supplemental Tables 2**
Genes (981): AAAS AAGAB AARS2 AASDHPPT ACACA ACAD11 ACAT2 ACSL4 ACSL6 ACTN1 ACTR1A ACTR2 ACTR5 ACTR8 ACVR2B ADAT2 ADAT3 ADGRL1 ADRM1 ADSL AGFG1 AGPS AGXT AHCY AIFM1 AKT1 AKT2 AKT3 ALAD ALDH1L2 ALDOC ALG13 ALKBH8 AMBRA1 AMIGO3 AMN AMPD2 ANK2 ANKRD52 ANXA6 AP1M1 APC ARF1 ARFGEF1 ARHGAP35 ARHGDIA ARHGEF2 ARIH2 ARL1 ARL2 ARL8A ARPC3 ARPC4-TTLL3 ARPC5 ARSA ASCC3 ASPDH ASS1 ATF2 ATF3 ATF4 ATF5 ATF6 ATG101 ATG14 ATP1B1 ATP2B1 ATP5F1A ATP5F1E ATP5ME ATP5MF ATP5MG ATP6V1B2 ATRX ATXN10 ATXN7L1 ATXN7L3 B3GALT2 B4GALT1 BAG3 BAG4 BAG6 BAX BBOX1 BCAS3 BCL11A BCS1L BECN1 BHMT2 BIN1 BLTP1 BMPR2 BMS1 BNC2 BORCS6 BRD2 BTAF1 C11orf52 C12orf75 C19orf73 C1GALT1C1 C5orf22 C9orf72 CA10 CACNA1A CACNA1C CACNG4 CADM2 CALB1 CAMKK2 CAMLG CAP1 CAPRIN1 CARS2 CARTPT CBLL1 CCN1 CCNC CCNH CCS CDC37 CDC7 CDC73 CDH10 CDH13 CDK5 CDK7 CDKN2A CELSR3 CEP120 CEP350 CETN3 CFAP119 CHD4 CHMP3 CHORDC1 CHP1 CHRNA5 CHST2 CHST8 CHTOP CLCC1 CLINT1 CLIP3 CLMP CLU CMAS CMIP CMTR1 CNN3 CNOT4 CNTFR COA7 COASY COG2 COG5 COG6 COG7 COG8 COMT COP1 COPS5 COQ6 COTL1 COX11 COX16 COX17 COX18 COX19 COX4I1 COX5A COX5B COX6B1 COX6C COX7B COX7C COXFA4 CPD CPOX CREB1 CREB3L4 CSE1L CSNK1D CSNK2A1 CSNK2B CTSD CUL5 CYB5B CYBRD1 CYCS CYP3A7-CYP3A51P DARS2 DCPS DCTN2 DCTN6 DDA1 DDRGK1 DDX1 DDX19A DDX19B DDX3X DERL1 DHPS DHX15 DHX30 DHX36 DHX9 DICER1 DIP2B DIS3 DLAT DMAC1 DMAC2L DNAJA3 DNAJB14 DNAJC2 DNMT1 DOP1A DOT1L DPF2 DPH5 DR1 DRAXIN DYRK1B EDC4 EEF2 EGFL8 EIF1 EIF2AK1 EIF2AK3 EIF2AK4 EIF3L EIF4B EIF4G1 EIF4H EIPR1 ELAVL2 ELN ELOVL6 ELP2 EMC2 EMC3 EMC4 ENC1 ERAL1 ERN1 ESPNL ETV1 EXOC5 FABP3 FADS1 FADS2 FAF2 FAHD2A FAM117B FAM161B FAM167A FAM216A FAM50A FAM53B FAM53C FAM76B FAR1 FAS FASN FBXL5 FBXO42 FDFT1 FDPS FECH FH FHAD1 FKBP1A FKBP4 FKBP5 FLAD1 FLCN FLT3 FNBP1L FOXO1 FOXO3 FRMD4B FSD1L FUS FUT5 FXN FYN FYRD1 G3BP1 G3BP2 GABARAP GADD45GIP1 GAPDH GCSH GET1 GET3 GFER GIGYF2 GIMAP1-GIMAP5 GLB1L2 GLCCI1 GLE1 GLMN GLRB GLS GLS2 GLUD1 GLUL GM2A GMCL1 GNB1L GNG12 GNG2 GPC2 GPM6A GPX4 GRIA1 GRIA2 GRIA3 GRIA4 GRID1 GRID2 GRIK1 GRIK2 GRIK3 GRIK4 GRIK5 GRIN1 GRIN2A GRIN2B GRIN2C GRIN2D GRIN3A GRIN3B GRIPAP1 GSK3A GSK3B GSR HAPSTR1 HBEGF HDAC2 HDAC3 HDAC8 HEATR5B HECTD3 HEXB HIKESHI HMBS HMGB1 HMGCR HNRNPA1 HNRNPA2B1 HRAS HS3ST4 HSBP1 HSD17B10 HSD17B4 HSP90AA1 HSP90AB1 HSPE1 HTR1B HUNK HUWE1 HYLS1 HYOU1 ID1 ID3 IDH3G IDI1 IER5 IL2RB ILRUN INO80C INPP5F INPP5K INSIG1 INTS10 INTS14 INTS15 IPO11 IPO13 IPO4 IPO5 IPO7 IPO8 IPO9 IRAK4 IRS1 IRS2 IRS4 IRX3 ISCU ISL1 JKAMP JUNB KCNAB1 KCNIP4 KCNK10 KCNK3 KCTD8 KDM1A KDM2A KEAP1 KIF1A KIF21A KIFBP KLHDC7A KMT2B KMT2E KPNA1 KPNA2 KPNA3 KPNA4 KPNA5 KPNA6 KPNB1 KRAS KTI12 KXD1 L2HGDH L3MBTL3 LAMTOR1 LAMTOR3 LAMTOR5 LARS2 LBR LEMD3 LENG1 LEPR LIPT2 LIX1L LMAN2L LMNB1 LPXN LRFN4 LRPPRC LRRC4 LRRC55 LSM12 LSS LY75-CD302 MAB21L1 MACROH2A2 MAD1L1 MAD2L1 MAGEL2 MAP1B MAP2 MAP2K1 MAP2K2 MAP2K7 MAP3K12 MAP3K7 MAP4K4 MAPK1 MAPK8IP1 MAPKAP1 MAPT MARCKS MARS2 MATCAP2 MAU2 MCAM MDN1 MEN1 METAP2 METTL14 METTL16 METTL26 METTL5 METTL6 MIA2 MIDN MLLT1 MLST8 MLYCD MMAB MPHOSPH8 MPI MRPL19 MRPL30 MRPL41 MRPL48 MRPS10 MRPS11 MRPS23 MRPS31 MRPS35 MRPS9 MSMO1 MTG2 MTMR3 MTMR6 MTMR9 MTOR MUTYH MVP MXD1 MYADM MYCBP2 MYH10 MYH14 MYH15 MYO1B NAA20 NAA25 NAALAD2 NADK NANS NAPB NARS2 NBAS NBEA NCOA6 NDUFA11 NDUFA5 NDUFA8 NDUFA9 NDUFB2 NDUFB3 NDUFB4 NDUFB6 NDUFB7 NDUFB8 NDUFB9 NDUFC1 NDUFC2 NDUFS2 NDUFS5 NDUFS8 NDUFV2 NEMP1 NEO1 NEURL1B NFS1 NFU1 NHLRC2 NIPBL NOPCHAP1 NPEPPS NPLOC4 NPR3 NR1H3 NR2C2AP NR4A1 NRBP1 NSD1 NSMCE3 NSUN4 NTRK2 NUDC NUDT16L1 NUDT5 NUP107 NUP133 NUP153 NUP155 NUP160 NUP188 NUP205 NUP210 NUP214 NUP35 NUP37 NUP42 NUP43 NUP50 NUP54 NUP58 NUP62 NUP88 NUP93 NUP98 NUTF2 NXF1 NXT1 NYAP1 OAZ3 OGA OIP5 OMA1 OPA1 OPRK1 OPTN OSBPL11 OSBPL9 OTUD6B OXA1L P4HB PABIR1 PABPC1 PACRGL PAF1 PAM PARM1 PARS2 PCGF3 PCID2 PCYT2 PDE10A PDHA1 PDHB PDHX PDPK1 PDS5B PEX7 PFDN1 PFDN2 PFKP PGAM2 PGD PGK1 PGM3 PHF14 PHF21A PHLDA1 PHLDA2 PHOSPHO2 PHOSPHO2-KLHL23 PHOX2B PI4KB PIGB PIGC PIGF PIGH PIGK PIGL PIGQ PIGS PIGT PIK3C3 PIK3R3 PIK3R4 PIM1 PIN1 PITPNB PLAA PLEKHA1 PLEKHA5 PLSCR3 PMVK PNO1 PNPT1 POC1B-GALNT4 POLG POLR3K POM121 POU4F1 POU5F1 PPARG PPCDC PPCS PPFIA3 PPP1CA PPP1CB PPP1R15A PPP1R15B PPP1R17 PPP1R2 PPP1R37 PPP1R8 PPP2R1A PPP2R2A PPP2R2B PPP2R5C PPP4R3A PPP6C PRAF2 PRDX5 PREB PRKAA1 PRKAA2 PRKAB1 PRKAB2 PRKAG1 PRKAG2 PRKAG3 PRKCZ PRKDC PROSER1 PRPS1 PSAP PSIP1 PSMG1 PSPC1 PSTK PTEN PTK2 PTMA PTPA PXN PYROXD1 QNG1 QSER1 RAB35 RAB3A RAB3GAP1 RAB4A RABGAP1 RABIF RAC1 RAE1 RAMAC RAN RANBP17 RANBP2 RANBP3 RANGAP1 RASGRF2 RASSF8 RBM14-RBM4 RBM15 RBM33 RCC1 RELCH RFK RFTN1 RGPD2 RGPD3 RGPD5 RGPD6 RGPD8 RHBDL3 RHEB RIPK2 RNASEK RNF11 RNF111 RNF121 RNF146 RNF183 RNF20 RNF41 RNF7 RNGTT RPAP3 RPE RPL10A RPL14 RPL18A RPL36A-HNRNPH2 RPRD2 RPS12 RPS15A RPS16 RPS6KA3 RPTOR RSRC2 RTL10 RTN4RL2 RTRAF RTTN SALL3 SATB1 SCAMP4 SCG2 SDHAF4 SDHC SEC13 SEC62 SEC63 SEH1L SEL1L SEMA3D SENP2 SEPHS2 SEPSECS SERBP1 SERF2 SERPINH1 SET SETDB1 SETMAR SGF29 SGK1 SHMT1 SIAE SINHCAF SLC16A1 SLC16A4 SLC17A6 SLC17A7 SLC17A8 SLC1A1 SLC1A2 SLC1A3 SLC1A6 SLC1A7 SLC22A15 SLC30A1 SLC35A1 SLC35A5 SLC3A2 SLC5A7 SLC66A1 SLC7A11 SLMAP SMAP1 SMC1A SMG8 SMG9 SNAP25 SNRK SNUPN SNX15 SOCS4 SORBS1 SOX11 SOX4 SPAG7 SPEN SPIDR SPOUT1 SPSB3 SPTLC2 SREBF2 SRP9 SRR SSC4D SSR1 SSR3 SSR4 ST3GAL3 ST8SIA2 STC1 STIMATE-MUSTN1 STK11 STUB1 STX7 STXBP4 SUCLG2 SUMO1 SUPT20H SUSD3 SYNRG SYT10 SYT11 SYT2 SYT6 TAC1 TADA1 TAF11 TAMM41 TANC2 TAOK1 TARDBP TARS2 TASP1 TBC1D23 TBC1D31 TBCD TCEAL5 TELO2 TET2 TET3 TFAM TFG TFRC THG1L TIA1 TIAL1 TIMM44 TKT TLK2 TLN2 TMA16 TMCO6 TMEM126B TMEM158 TMEM167A TMEM201 TMEM209 TMSB15A TMTC1 TMX2 TNFRSF12A TNKS TNPO1 TNPO3 TOMM22 TOP1 TP53INP2 TPD52 TPD52L2 TPR TRAPPC1 TRAPPC12 TRIM49C TRIP12 TRMT112 TSC1 TSC2 TSEN15 TSLIG2 TSPO TTBK1 TTBK2 TTC1 TTC14 TTC22 TTC3 TTC4 TTC7B TTI2 TXN TXNDC15 UAP1 UBA1 UBA5 UBA6 UBAP2L UBE2A UBE2K UBE2L3 UBE2Q1 UBE3C UBE4B UBLCP1 UBR4 UBXN7 UFC1 UFL1 UFM1 UNC50 UQCRB UQCRC1 UQCRFS1 UQCRQ URB1 URM1 USP10 USP16 USP22 USP8 UTS2 VANGL2 VHL VPS13B VPS13D VPS16 VPS29 VPS41 VPS54 VWC2 WARS1 WARS2 WDHD1 WDR1 WDR11 WDR13 WDR26 WDR45 WDR47 WDR7 WDR73 WIPI2 WNK1 WNK3 XPO1 XPO6 XPO7 XPOT XRCC4 XRCC5 XRN2 YIPF5 YJEFN3 YKT6 ZC3H13 ZC3H15 ZC4H2 ZFAND3 ZFTA ZIC2 ZNF146 ZNF703 ZNF827 ZNF883 ZPR1 ZWINT ZYX

Column: media-1.xlsx-qPCR_Primers-Gene
Caption: using the ΔΔCt method, normalizing to housekeeping gene GAPDH. Primer sequences are provided in **Table S1**
Genes (7): CUL5 GAPDH MAPT PSME1 PSME2 RNF7 SOCS4

Column: media-3.xlsx-GenomeWide-index
Caption: For each genome-wide sub-library and each secondary screen, 45 million iPSCs in **3**
Genes (994): AARS2 AASDHPPT ABI1 ACACA ACAD11 ACAD9 ACAT2 ACLY ACTB ACTR2 ACTR5 ACVR2B ADAMTSL3 ADD3 ADNP ADSL AFF4 AGPS AHCTF1 AHCY AIFM1 AKR7A2 ALAD ALG13 ALG14 ALG6 ALKBH8 AMBRA1 ANKRD13A ANKRD52 ANKZF1 ANO10 AP1B1 AP1M1 AP1S2 APAF1 APH1A API5 ARFGEF1 ARHGAP21 ARHGAP33 ARHGDIA ARID3A ARIH2 ARL1 ARL2 ARL8A ARPC5 ASCC2 ASCC3 ATAD1 ATF4 ATG101 ATG13 ATG14 ATL2 ATP1A3 ATP5ME ATP5MF ATP5MG ATP5PO ATP6V0E2 ATRX ATXN10 ATXN7L1 ATXN7L3 B4GALT1 BAG5 BAG6 BAX BBX BCAS3 BCR BCS1L BECN1 BHMT2 BLMH BLOC1S1 BLTP1 BMPR2 BORCS7 BORCS8-MEF2B BPTF BRAT1 BRMS1 BRPF1 BTAF1 C12orf75 C19orf73 C1GALT1 C1GALT1C1 C5orf22 CABIN1 CACNA1C CACNG4 CAMSAP1 CAMTA2 CAP1 CAPN10 CAPZA1 CARM1 CARS2 CASP3 CBLL1 CBX8 CCDC134 CCDC22 CCDC93 CCL3L1 CCNC CCNH CCS CDC20 CDC73 CDKAL1 CDV3 CELF3 CELF4 CELF5 CELSR3 CEP120 CEP350 CEP41 CEP43 CEP55 CFAP119 CFAP20 CGNL1 CHAMP1 CHCHD4 CHD3 CHMP3 CHORDC1 CHP1 CHPF CHTOP CIZ1 CLASRP CLINT1 CLIP3 CMAS CMIP CMTR1 CNOT4 CNOT6 CNOT9 COA4 COA7 COASY COG2 COG5 COG7 COG8 COP1 COPE COPS5 COPS8 COQ6 COX10 COX11 COX16 COX17 COX18 COX19 COX4I1 COX5A COX5B COX6B1 COX6C COX7B COX7C COXFA4 CPD CPEB4 CPOX CPSF3 CSDE1 CSNK1D CSNK2A1 CSNK2B CSTF3 CTSD CTTNBP2 CUL2 CUL5 CYB5B CYC1 CYCS CYFIP2 CYP2R1 CYP3A7-CYP3A51P DAB2IP DAP3 DARS2 DCAF7 DCP2 DCPS DCTN6 DCUN1D3 DCUN1D5 DCX DDA1 DDRGK1 DDX1 DDX17 DDX3X DDX42 DDX59 DENND1A DGCR8 DHPS DHX35 DHX57 DHX9 DICER1 DLL3 DMAC1 DMAC2L DMTF1 DNAJB14 DNAJC18 DNAJC2 DNAJC21 DNAJC8 DNMT1 DOHH DOP1A DOT1L DPH5 DR1 DRG1 DTYMK DYRK1B E2F6 EAF1 EBF3 ECHS1 ECSIT EDC4 EEF1AKMT2 EEFSEC EFHD1 EGFL8 EIF2B5 EIF3H EIF4B EIF4ENIF1 EIF4G1 EIF4H ELAVL1 ELAVL4 ELOA ELOVL5 ELOVL6 ELP2 EMC2 EMC4 EMSY ENY2 EPC1 EWSR1 EXOSC7 FADS1 FAF1 FAF2 FAM117B FAM161B FAM50A FAM53B FAM53C FAR1 FASN FAXC FBXL4 FBXO41 FBXO42 FBXO45 FCHO1 FDPS FDX2 FECH FH FHAD1 FKBP1A FKBP3 FLAD1 FLCN FLII FNBP1L FOXH1 FRRS1L FSD1L FUBP1 FUS FUT5 FYRD1 FZD3 FZR1 G2E3 G3BP1 GABARAP GADD45GIP1 GAMT GATAD1 GATB GEMIN2 GET3 GET4 GID4 GIGYF2 GLCCI1 GLMN GLRB GLS2 GLYR1 GM2A GNA13 GNAZ GNB1L GNE GOLGA4 GOSR1 GPAA1 GPAT4 GPATCH8 GPN1 GPR107 GRIPAP1 GSK3B GSX2 GTF2A1 GTF2A2 GTF2H1 GTF3C2 GTF3C3 GTF3C5 GTF3C6 GTPBP2 HACE1 HDAC2 HDAC3 HDAC8 HEATR5B HECTD3 HERC1 HFM1 HIKESHI HIRIP3 HMG20A HMGB2 HMGB3 HMGXB3 HNRNPA1 HNRNPR HSCB HSD17B10 HSD17B4 HSP90AA1 HSP90AB1 HUWE1 IDH3G IDI1 IGF2R IL2RB ILRUN IMMP1L INO80C INPP5A INSIG1 INTS15 IPO13 IRAG1 IRS1 IRS2 ISCA1 ITGB1BP1 JARID2 JAZF1 KAT7 KATNIP KBTBD13 KBTBD2 KBTBD8 KCTD3 KDM1A KDM2A KDM3B KDM7A KEAP1 KHDRBS1 KIF1A KIF1B KIF21A KIF3A KIF5A KIFBP KLC1 KLF13 KLF16 KLF7 KLHL9 KMT2E KMT5B KPNA4 KRTCAP2 KTI12 KXD1 L2HGDH L3MBTL3 LAMTOR1 LAMTOR3 LAMTOR5 LARS2 LCOR LCORL LEMD3 LENG1 LHX1 LMAN2L LPCAT4 LRIF1 LRPPRC LSG1 LSM12 LSS LY75-CD302 MAGEA4 MAGOH MAL2 MAP1B MAP2K7 MAP3K12 MAP4K4 MAP6 MAPT MARCKS MARS2 MAU2 MBD1 MCM10 MCTS1 MDH1 MDN1 MED12 MED19 MED23 MED24 MEN1 METAP2 METTL1 METTL14 METTL26 METTL3 METTL5 METTL6 MEX3A MIEF1 MIPEP MLLT1 MLLT10 MLST8 MNAT1 MNT MPI MRPL19 MRPL3 MRPL33 MRPL39 MRPL41 MRPL46 MRPS11 MRPS14 MRPS17 MRPS18C MRPS21 MRPS28 MRPS31 MRPS35 MRPS9 MSI2 MSL3 MSMO1 MTA1 MTCL3 MTF1 MTG2 MTMR3 MTMR6 MTMR9 MTOR MTPAP MTREX MUTYH MVP MXD1 MXD4 MYC MYCBP2 MYEF2 MYT1 MYT1L NAA20 NAA25 NAE1 NANS NAPB NARS2 NBAS NBEA NCAPD2 NCBP1 NCBP3 NCOA6 NDUFA11 NDUFA5 NDUFA8 NDUFAF4 NDUFAF6 NDUFB11 NDUFB2 NDUFB4 NDUFB6 NDUFB7 NDUFB8 NDUFB9 NDUFC2 NDUFS2 NDUFS8 NDUFV2 NEMP1 NFU1 NHLH1 NHLRC2 NHP2 NICN1 NIPBL NKAPD1 NKTR NOLC1 NOVA2 NPC1 NPC2 NR2C2AP NRARP NRBF2 NRBP1 NRF1 NSD1 NSUN4 NTRK2 NUB1 NUBP1 NUBPL NUDCD3 NUDT16L1 NUDT5 NUFIP2 NUP133 NUP153 NUP155 NUP188 NUP35 NUP37 NUP43 NVL NXT1 NYAP1 ODAD2 OGA ONECUT3 OPA1 OSBPL11 OSBPL9 OSGEP OSTC OTUD6B OXA1L PABIR1 PACC1 PAPOLG PAPSS2 PARS2 PCBP1 PCGF3 PCLO PCYT2 PDCD7 PDIA2 PDIA3 PDIA6 PDPK1 PDS5B PEBP4 PEX14 PEX3 PEX7 PFDN1 PFDN5 PGAP1 PGD PGK1 PGM3 PGP PHF12 PHF14 PHF21A PHF3 PHF6 PHOSPHO2-KLHL23 PI4KB PIGA PIGB PIGC PIGF PIGH PIGK PIGL PIGQ PIGT PIGV PIGW PIK3C3 PIK3R3 PIM1 PIM2 PITPNB PITPNC1 PLAA PLCG1 PMPCA PMVK PNPLA2 PNPT1 POGLUT1 POGZ POLE4 POLR3K POU3F1 POU3F2 POU4F1 PPA1 PPA2 PPCS PPP1R2 PPP1R35 PPP1R37 PPP1R8 PPP2R3C PPP2R5D PPP2R5E PPP4R3A PQBP1 PRDM10 PRDM15 PRDX5 PRKDC PROSER1 PRPF38B PRPF39 PRPS1 PRR12 PSAP PSIP1 PSMB11 PSMD14 PSMG1 PSPC1 PTEN PTGES3 PTK2 PUS3 PWWP2A QSER1 RAB2A RAB3B RAB3GAP1 RABGAP1 RABL3 RAC1 RAD9B RAMAC RAP1GDS1 RB1 RBBP5 RBM14 RBM15 RBM24 RBM27 RBMX RC3H1 RCOR2 RELCH RFC5 RFK RFTN1 RFX5 RFX7 RFXAP RHOA RIC1 RIMS4 RIOX1 RMC1 RNF11 RNF111 RNF121 RNF138 RNF146 RNF20 RNF214 RNF39 RNF40 RNF41 RNF7 ROBO2 RPE RPL17 RPL36A-HNRNPH2 RPRD2 RPS12 RPS14 RPS6KA3 RPS8 RPTOR RRAGA RRM2 RTCB RTL10 RTN1 RTRAF RWDD2A SALL2 SALL4 SARNP SBNO1 SCAF11 SCAF8 SCAMP4 SCAP SDHAF4 SDHB SDHC SEC62 SEC63 SEH1L SEL1L SENP1 SENP2 SENP7 SEPSECS SERBP1 SET SETD2 SETDB1 SF1 SGF29 SGTB SIN3B SINHCAF SIRT1 SIRT6 SKIC8 SLC22A15 SLC25A3 SLC25A48 SLC25A51 SLC30A1 SLC35A1 SLC35B1 SLC35C1 SLC39A10 SLC39A6 SLC44A1 SLC4A1AP SLC71A1 SLMAP SMC1A SMG5 SMG6 SMG8 SMG9 SMNDC1 SNAP25 SNAPIN SND1 SNRK SNRNP48 SOCS4 SOCS5 SOX2 SP4 SPAG7 SPEN SPOUT1 SPSB3 SREBF2 SREK1 SRF SRP14 SRP9 SRR SRSF10 SRSF7 SSR1 SSR2 SSR3 SSR4 ST3GAL3 STIMATE STIMATE-MUSTN1 STIP1 STUB1 STXBP1 STXBP4 SUMO2 SUPT20H SUPT7L SUPV3L1 SUSD3 SYNRG SYT11 SYT4 TADA1 TADA2B TADA3 TAF11 TAF13 TAF4 TAF5L TAF6L TAMM41 TAOK1 TAOK2 TARDBP TARS2 TASP1 TBC1D15 TBC1D20 TBC1D23 TBL1XR1 TBR1 TCEA1 TCEAL1 TCERG1 TDG TET2 TFAM TFCP2 TFF1 TFRC TGIF2 THAP1 THAP11 THAP3 TIMCC TIMM17B TIMM44 TIMMDC1 TLCD3B TLK2 TLL1 TMCO1 TMEM126B TMEM147 TMEM160 TMEM167A TMEM201 TMEM209 TMEM258 TMX2 TOE1 TOMM20 TOMM22 TOP1 TOP2B TP53INP1 TPGS2 TPRKB TRAPPC12 TRAPPC14 TRAPPC6B TRIM15 TRIP12 TRIP4 TRMT112 TRNAU1AP TSLIG2 TSLIG3A TSPAN13 TSPO TSPYL1 TTBK1 TTC14 TTC3 TTC4 TTC7B TTI2 TUBD1 TXNDC15 UAP1 UBA5 UBA6 UBAP2L UBE2A UBE2E3 UBE2L3 UBE2Q1 UBE2Z UBE3C UBE4A UBE4B UBFD1 UBLCP1 UBR4 UBXN7 UFC1 UFL1 UFM1 UNC50 UNCX UPF2 UQCC1 UQCRB UQCRFS1 UQCRQ URM1 USP10 USP16 USP19 USP22 VARS2 VHL VIRMA VPS13B VPS13D VPS29 VPS45 VPS51 VPS54 VPS72 VRTN WARS2 WDFY3 WDHD1 WDR11 WDR20 WDR26 WDR45 WDR47 WDR7 WDR73 WDR77 WDTC1 WIPI2 WWP2 XPOT XRCC5 XRN1 XRN2 YEATS2 YME1L1 ZC3H11A ZC3H13 ZC3H15 ZC3H8 ZC4H2 ZCCHC9 ZCRB1 ZFAND2A ZFR ZFTA ZHX2 ZHX3 ZIC2 ZKSCAN8 ZMIZ1 ZMYND12 ZNF148 ZNF235 ZNF253 ZNF292 ZNF326 ZNF444 ZNF462 ZNF526 ZNF638 ZNF644 ZNF653 ZNF692 ZNF777 ZPR1 ZRANB2 ZRSR2 ZW10
